Paper: PMC11739602
Source: Rummagene, which extracts columns of genes from supplementary tables. Genes are given as human symbols even where the study used another organism, and not in the table's order.

Column: 41467_2025_56153_MOESM2_ESM.pdf-0-Unnamed_0
Genes (5): CD63, CTSL, MMP13, MMP19, MMP25
